Gene lists read by software from the paper's tables and supplementary files (Rummagene). Names were converted to human gene symbols, whatever the organism studied; row order is not kept.

Genes (637): ST3GAL1, GPX4, PIGX, ILK, PIGT, FAHD1, MTHFD2L, CERK, PSMC3, SRD5A1, ACAD8, LFNG, MYL9, GRK1, GTF2H1, CYP7B1, SNAP25, BTD, RPL11, PCYOX1, TALDO1, DGKG, ATP6AP1, POLR2J, ATP5F1B, MGAT1, CANX, AKR1C1, PEX19, AKT2, MAPK8IP2, TNFRSF1A, GPX8, VEGFB, ULK1, FZD2, MYLK4, LAMC1, ITGA5, NDUFA13, PSMD4, CACNA1C, PFKFB4, MRPL15, PLD3, FOXO1, GRHPR, EGLN2, MAPK8, DPP4, SNAP29, MGST3, ADH5, TPP1, RCAN2, RYR1, B3GNT4, GGT7, FGF22, DVL3, FUCA2, ACAT1, AMDHD1, CYCS, EXOC7, PDE4C, DHFR2, CDKN1B, RRAGB, ERCC2, CCNE2, PAK4, RAB11B, IPMK, PRIM1, POLR2L, URM1, ARNT, CDC37, LAPTM4A, PTGES3, B3GALT6, APIP, HCCS, HACD1, RPN2, SGK3, GGT1, PTDSS2, DUT, UGCG, CTSA, WNT6, PGAM1, MRAS, ABCA1, PDHB, SOD2, TK1, MYLK2, EEF2, PEX10, ABAT, PPP5C, THRA, FTH1, PI4KA, DOLK, ACTG1, MAP2K6, TGFB1, MAN2B2, SLC11A1, PLOD1, NR1H3, ALDOC, BCKDHB, AP4M1, GANAB, B4GALNT1, SPHK2, PDE5A, MDH1, RPL36, SMS, PDIA4, WNT11, PAK2, EFNA1, GXYLT1, PRKCE, COMT, PSTK, RPL5, ADSL, RPS15, VAMP3, PFKP, MAN1B1, NDUFS3, MAN2C1, HDAC3, DECR2, TSC1, COL12A1, GNAS, CRAT, NDUFB11, COX6C, LPIN3, TAF11, PIGS, MEF2B, MRI1, PPP2CA, IDH2, NAGLU, NFATC2, HADHA, NDST1, SLC25A17, LPAR4, GALM, IGF2R, GNG11, HYI, PDE6G, ST6GALNAC3, MRPS11, GTSE1, AK2, ABL1, ATP5F1A, BID, APRT, ACO1, NDUFA11, CYP2U1, CCNB3, RPS27L, CH25H, PIP4K2A, CHKA, NDUFA12, ENPP2, CAMK2G, IDH3B, NDUFB7, PLA2G15, GSTM2, CREB3L1, LAMP1, ADO, HAAO, ATP5MC2, ITGB1, RASGRP3, MLST8, ALG9, CAT, MED16, CTSO, APOC3, MAP3K7, RASA3, TIMP1, GPAM, SLC19A3, EXTL2, FTL, PRKAB1, AOC2, KMT5B, PRDX1, MYLK3, CPLANE1, FUCA1, TG, TBXA2R, MED4, TPI1, ECHS1, CLTA, MRPL16, PPM1D, ORAI2, PFKFB1, CDK4, RAPGEF4, TYMS, PI4K2B, TXNRD2, RBX1, CPOX, RPN1, RHOA, COL15A1, HMOX1, SPTLC3, SMPD1, AGA, COL5A2, TACR1, FH, CACNA1E, AUH, PSMD3, MBOAT7, AKR1C3, GMPR, WNT5B, HSD17B6, NME3, IDH3G, TBP, HS3ST3B1, EXT1, HS3ST3A1, POFUT1, TGFB2, MAPK11, NAGK, MED24, SUMF1, PDXK, GPAT2, DGKD, ADORA2A, HSD17B10, TBC1D1, NDUFV2, TAB1, GNB3, POLD1, PTGES, MTCP1, FYN, HEXD, GTF2H3, PIK3CD, FLNC, COL18A1, THBS2, DGAT2, GSTA4, GUSB, GNA12, GADD45B, PSMD13, PPIF, POLR2G, MGAT5B, NTPCR, RIMKLA, SRM, STT3B, ALAD, PLCG1, IFNGR1, UCKL1, ACADS, RPS10, ACADSB, PRKACA, STK11, SOD1, IRS1, MRPL32, BAX, GNS, CD68, ATP5MC3, LAMP2, CERS5, TBXAS1, LAPTM4B, PGAM2, TRPC1, GUCY1A2, PGAM4, DTYMK, RPL8, UQCRQ, PDE6A, MRPL28, SGSH, NDUFA10, RHEB, BDH2, NADSYN1, CCNG2, DEGS1, RPLP1, AADAT, QRSL1, ALG2, GLO1, PNPLA2, ACADVL, GNPTG, MGLL, GXYLT2, SLC9A3, CDIPT, SARDH, TAF7L, P4HA2, POLD2, UBA52, PSMA4, MRPS16, GCNT1, NDUFB2, TAF6L, PRSS3, EARS2, PDE7B, TPCN2, GTF2F2, UROD, PPP1R3C, NDUFS8, RRAGA, PLPP1, PIGQ, NNMT, TECR, BAAT, RPS23, LAMA2, POLE4, YWHAE, PSAP, TAOK2, POLR2F, ITGA4, PLA2G4C, ANGPT1, AMACR, RASSF1, TNC, UPRT, COL6A1, TPH1, HDAC2, GSTM3, TAF6, P4HA1, GPAA1, NDUFA6, ATP5F1E, MAPK12, NSD2, HKDC1, CTSS, P2RX6, KCNE3, B4GALT1, ATP6V1C1, AKT1S1, PXMP4, ITGA2B, THEM4, CHST12, GRIN2D, DHODH, EREG, SSTR2, LEF1, ENO2, ITPA, RAC1, RPS5, CYB5R3, KYNU, RIN1, IKBKG, CACNA2D3, PHYH, UQCR10, ATP5PB, MC1R, RENBP, MRPL27, ACACB, ALG12, TRMU, P4HA3, PHPT1, TCF7, RPL10, MOCS1, PRKAA1, CCNE1, STMN1, INPPL1, C1GALT1, CMPK1, CSF1R, GPAT4, AP1S2, PAX8, ATP2B4, USE1, NGF, POMT1, GGH, PXMP2, DDB2, PON2, ATP6V1E1, HEXA, SDSL, MPI, KCNMA1, COL7A1, RALA, MRPL17, PDE8A, MGAT4B, MRPL3, STX18, PRXL2B, PIK3C3, JUN, ABCC2, ACAA2, GSTM4, RPL32, PEX14, POFUT2, POLD3, CHST14, CACNA2D1, PSMB7, SLC8A1, GLA, PFAS, CBR3, CSF1, KCNJ1, COQ3, NUDT16, NAGA, PGP, CLTCL1, COQ7, CAMKK1, B4GALT7, CYP27A1, AP1M1, RPL4, KL, RPL15, ATP6V0E1, TDO2, DUSP3, AK5, ELK1, PRKCA, CA8, POGLUT1, MRPL12, PSMD14, CHST10, LPAR1, CCNA2, M6PR, SCARB1, NADK, GCNT2, PSMB1, FAU, HADHB, PEX3, ECH1, ATP6V0E2, PSMA5, PIGK, POLR2E, RPS20, SUCLG2, RAF1, EPHX1, IL6, DERA, SMOX, VDAC1, METTL6, NAGPA, CA12, PRCP, ATF2, ALG14, SCARB2, GNG4, RBKS, ST3GAL2, STIM1, PHKG2, RPS9, COL9A2, IFNAR2, COX5B, PTGFR, DMGDH, PFKL, RPS14, FGF2, SLC25A5, PKN3, COXFA4, POLA2, GALE, GNA11, MAP3K8, PAFAH1B1, GALK1, PPP3CC, YWHAQ, MRPL14, PSMA7, AK1, ALAS1, ATP1B3, WNT5A, DCK, GNAI2, AGPAT4, COL5A1, RAP1B, SCP2, TCN2, MMP2, RPS16, ST3GAL4, RPL22, ARSA, PDE4A, PDXP, G6PC3, COL6A2, GLB1, C1GALT1C1, CHPT1, NT5M, STEAP3, ETNK2, COX5A, COXFA4L2, PIP5K1C, ARAF, ALG5, UQCR11, CTSZ, UROS, GATB, CD63, PSMB4, NDUFB10, CPT1C, FKBP5, PRKG1, ICMT, MAPK8IP3, ST6GALNAC6, LHPP, UGP2, HDAC1, PLOD2, COQ2, RPLP2, CLN5, ATP5MG, PPARGC1A, CYP2E1, HSP90B1, NDUFB6, ASAH2, TTF1, THBS3, PRKAR2B, DPM1, PAPSS2, GTF2IRD1, DDOST, NT5C, GALNS, NMNAT2, INSR, HPRT1, PDE3A, FBP2, FTMT, MIF, HSPA5, IL1R1
Column: 41598_2017_19010_MOESM14_ESM.xlsx-LN2_vs_LN3-Unnamed_133
Caption: of each CoGE related to each 8 + 2 hallmarks. See also Supplementary Tables **7A**  Supplementary table 7A

Genes (366): STK11, DVL3, JUN, STX18, UBE2J2, NFATC2, RCAN2, CYCS, VPS37C, PPP3CC, SNF8, ECHS1, GABARAPL1, RAB11B, RPLP2, BIRC5, FBXO4, CREB3L1, CLTCL1, UBE2L3, SH3BP2, CNTNAP1, PLA2R1, PPP2CA, GNAI2, RPL5, TBKBP1, CLCF1, TUBA1C, NCAM1, KLRC2, UBE2QL1, AP2A2, TRIM37, CPT1C, FAU, HDAC3, TUBB, BIRC2, CSF1, CCL28, SEC11C, SEC61B, MRPL16, RPL36, CDC16, SDC3, ATF2, TNC, WNT5B, CFD, ITGB1, GDF5, MAPK8, MAP3K7, RAF1, POLR2F, PPARGC1A, FOSL2, UBE2C, ARAF, CANX, CADM3, MAP3K8, ATP1B3, NXT1, YWHAQ, CDK4, MID1, AP2S1, PI4K2B, TGFB1, HERC4, TCF7, C1R, C1S, TUBA1A, RPS23, VAMP3, MRPL12, RPS15, AKT2, ELF5, ARFGAP1, PFKP, WNT6, IL1R1, PIK3CD, DGKD, NECTIN3, CARD9, AXIN2, NOD2, THRA, CLDN23, IRS1, MRPL28, MED4, RPL4, RPS10, COL6A2, CNTN2, ITGA4, LY96, WNT5A, HERC2, POP7, WNT11, RAB31, TNFRSF8, HDAC2, ARPC1A, CFI, SPCS2, AP2M1, UBE2Q1, TNFRSF1A, INPPL1, RPS9, ITGA5, PAK4, SAE1, DYNC2H1, GADD45B, GLI2, IFNAR2, RBX1, ACVR1, TEAD2, LIFR, UBA52, GRK1, MYL9, CYBA, NOP56, DDB2, ABAT, G6PC3, RPP40, CDC20, RPS14, PRKAR2B, CTSS, FOLR1, CCR10, SRP9, MRPL14, TUBB2B, PREX1, RPL15, TGFB2, LAMP1, SPCS3, TNFRSF11B, SMAD6, F8, PIM1, CUL1, RAC1, CFL1, RAB11FIP3, ULK1, SMAD2, FZR1, CCR2, BID, CSNK1D, RNF7, RPL32, AFP, NLGN2, GUCY1A2, JAM2, CD7, CCL5, GABARAP, RABEP1, MRPL32, ATP6V0E1, MGRN1, TBXA2R, GNG11, MMP2, PPIL2, RHOA, PIP5K1C, CUL4A, SEC62, PROS1, RPL22, IL6, TNFSF13B, RPP30, TNFRSF1B, POLR2E, RUFY1, ATP6V0E2, SIRPA, PRKG1, RASSF1, MRC2, M6PR, BMPR2, DAB2, HSPA5, ID2, MRPS11, HLA-A, FYN, GNG4, FBL, NVL, CXCL1, EHD2, CD59, NFYB, MAPK12, PRKCA, UBE2E3, RASGRP3, CSF1R, EPN1, TUBB2A, COL5A1, ATP6AP1, MYLK4, RAPGEF4, TUBA1B, RAET1G, TUBB4B, LEF1, BDH2, OTUD5, MAPK11, THBS3, TREX1, TRAF5, PLCG1, CLTA, ANAPC13, BAX, UTP18, VEGFB, RPL11, LAMP2, RET, STIM1, SRP14, THBS2, RHEB, IQSEC1, NFKBIB, MYLK3, MYLK2, CD44, ACTG1, ATP6V1E1, CXCL2, PRPF19, UBE2R2, TBXAS1, NFYC, RHOBTB1, ASAP3, TLN1, MARCKSL1, RPLP1, DGKG, XPO1, IFNGR1, ACACB, IKBKG, GNB3, VCAM1, PIP4K2A, ACADS, HDAC1, HGS, TAB1, SKP1, CHMP2A, VCAN, GNAS, DNM1, PI4KA, MRPL27, PRKCE, LAMA2, PIAS1, AP2A1, CD81, WASF3, PLPP1, POP4, ATG3, UBE2D2, LSG1, PDIA3, TRAF1, MED16, RPS16, POLR2L, PRKAA1, STUB1, RPS27L, MRPL15, HLA-E, YWHAE, NGF, CDIPT, MAP2K6, MRPL3, CAMKK1, CD47, UBE2N, PAK2, CD33, ATP6V1C1, UBE2A, UBA2, FZD2, CALR, SQSTM1, PLA2G4C, RPL10, TEC, PDCD6IP, PIAS2, ANAPC11, C3AR1, RPP25, PRKACA, UBE2D4, EIF6, COL5A2, SMAD4, UBR5, SERPING1, HSP90B1, ARPC3, TRIP6, SH3GL1, COL6A1, RPS20, FOXO1, LAMC1, TUBB3, ANAPC5, CD58, PRKAB1, MRPS16, CHMP3, VCL, RPS5, PIK3C3, MRPL17, RAP1B, MED24, THY1, LLGL1, SCARB1, SH3GL3, RPL8, SPHK2, ITGA2B, SEC11A
Column: 41598_2017_19010_MOESM14_ESM.xlsx-LN2_vs_LN3-Unnamed_135
Caption: of each CoGE related to each 8 + 2 hallmarks. See also Supplementary Tables **7A**  Supplementary table 7A

Genes (137): CREB3L1, MAPK8, PTCH1, STMN1, WNT5B, FOXO1, ZEB1, HOXD10, DVL3, MAF, LAMA2, BAX, PIK3CD, RAF1, GSTM3, CTBP1, CDK4, HDAC3, SMAD2, PRKCA, FH, IL6, HLA-A, LDB1, AKT2, RECK, ELK1, BMPR2, TRAF5, LEF1, ZBTB17, ELANE, RBX1, WT1, SMAD4, PBX1, HMOX1, BIRC5, ZBTB16, TGFB2, PLCG1, CCNA2, SS18, HLA-E, HDAC10, CAMK2G, EPHX1, GSTM4, H2BC12, ZEB2, GTF2H3, PAK4, RBPJ, PAK2, TBP, WNT11, RHOA, CCNE2, IKBKG, ILK, E2F1, ADH5, VAC14, CDCA5, CDC20, RASSF1, FGF22, VIM, ITGB1, TNC, LYL1, CDKN2B, BIRC2, MLLT3, YWHAQ, MMP2, EWSR1, HDAC6, TGFB1, HDAC2, VEGFB, CSF1R, IRS1, GLI2, RAC1, ID2, WNT5A, NSD2, ARAF, GSTA4, HDAC1, STK36, TCF3, CYP2E1, RANBP1, RAP1B, DAPK2, MLH1, PAX8, YWHAE, JUN, CDKN1B, CYCS, MGST3, CD44, BAIAP3, SUFU, PRKCE, RALA, FZD2, ATF2, ARNT, TCF7, GSTM2, BRCA2, ABL1, BID, FGF2, WNT6, TRAF1, GTF2H1, PIM1, EGLN2, LAMC1, AXIN2, CDKN2C, EYA1, ITGA2B, ITGA5, PRKACA, ALK, HSP90B1, CCNE1, PIAS2, RDX, EML4, RET
Column: 41598_2017_19010_MOESM14_ESM.xlsx-LN2_vs_LN3-Unnamed_137
Caption: of each CoGE related to each 8 + 2 hallmarks. See also Supplementary Tables **7A**  Supplementary table 7A

Genes (340): CCNE1, RBPJ, ATF2, PTPRN, CD81, IFNAR2, C1S, NDUFS3, C3AR1, DNAH2, C1QBP, DVL3, LY96, ATP5MC3, POLR2G, FAAP24, COXFA4, PDE8A, H2BC12, IKBKG, HMGN1, NDUFS8, IRS1, POLR2J, PPARGC1A, POLD3, EEF1D, ACTG1, ELANE, NDUFA12, HDAC10, GNG11, JAM2, E2F1, PPP3CC, SOD1, RORA, ALS2, CLDN23, CDK4, PSMD13, TUBA1B, IL1R1, CDKN2B, TAF6, RAC1, CDKN1B, TUBA1C, GNAI2, CD44, UBE2L3, NFKBIB, CXCL1, CFL1, HLA-E, NDUFB7, ATP6V1E1, CDC16, RMI1, AP2A2, PIAS1, BUB1B, THBS2, ERCC1, MYBL1, GABRA2, PSMC3, COX5A, POLD2, NOD2, LMNA, GNB3, EIF2AK1, HSD17B10, CREB3L1, CLTCL1, PDIA4, POLR2E, DYNC2H1, H2AZ1, VIM, SLC25A5, MLH1, HDAC6, SNRPD1, PRKCE, NDUFA6, TNFRSF1B, NDUFB2, SOD2, NFYB, NDUFB11, TPM2, SCARB1, BRCA2, LSP1, UBE2R2, ARC, PDE4A, ATP5PB, ITGA2B, CACNA2D1, MCRS1, POU2F3, ARPC1A, COL5A2, HKDC1, SMAD4, EMD, SEPTIN6, DNM1, TOP3A, RAE1, NR1H3, TGFB1, CD58, TRAF1, SEC61B, MRC2, KDELR1, CPSF4, AP2M1, TAF6L, FLNC, ITGA4, TG, NFATC2, FYN, CYP2E1, CSF1, TCF7, RAB9A, CXCL2, YWHAQ, FANCA, MARCKSL1, UBE2D2, ATP5F1E, CARD9, PDE4C, ANAPC11, ARAF, TPM4, SNRPD3, HSPA5, PPIF, PLCG1, CRTC1, SRSF9, HDAC2, CALR, PLA2R1, SKP1, DDB2, PKIA, BUB3, ITGA5, PPP2CA, CAMKK1, AP2A1, LAMP2, COX6C, ATP6V1C1, H2AX, PDE7B, GRM3, NXT1, PSMD14, NDUFA11, DNAH1, GNA12, GNA11, NDUFB10, NKX6-1, TUBB4B, H2AZ2, PLA2G4C, PARK7, AKT2, NDUFB6, VCAM1, TACR1, LAMC1, HLA-A, TBP, SNRPB, GTF2IRD1, HAT1, MRAS, ATP5F1A, CYBA, MAPK11, BIRC5, CAMK2G, CUL1, PSMD4, TRAF5, EME1, TLN1, CPE, UQCR11, INSR, POLE4, RAF1, NCAM1, SGCB, IFT57, ANAPC5, GNG4, IL6, VCL, TCF3, GABRE, MACROH2A2, ATP6V0E1, SPHK2, TUBA1A, RPA2, HDAC3, UQCR10, WNT6, POLR2L, GUCY1A2, PRKG1, TUBB3, MAF, HCFC2, PIK3C3, FPR1, COXFA4L2, NDUFV2, SMAD2, FANCC, PIK3CD, PRKCA, RPA1, ATP6V0E2, PRKAA1, PMS2, CACNA1C, TUBB2B, POLR2F, CDKN2C, CTSS, MAP2K6, WNT11, UQCRQ, WNT5B, PKN3, NDUFA13, LAMA2, ELK1, CREM, CCL5, CACNA1E, NRF1, ITGB1, HDAC1, RAP1B, CFI, ATP6AP1, BIRC2, FZD2, XPO1, VDAC1, LAMP1, WNT5A, BID, APH1B, PFN1, VAC14, GRIN2D, MAPK8, JUN, ADORA2A, RYR1, SERPING1, LRRK2, TAB1, HBS1L, RANBP3, LEF1, THBS3, CFD, DCTN2, TUBB2A, ABL1, PSMD3, IFNGR1, PRSS3, RANBP1, CYCS, MAPK12, POLD1, UBE2J2, RAB1B, CANX, TUBB, CAT, ATP5F1B, PRKACA, TGFB2, DNAI1, CACNA2D3, ILK, PRKAB1, MAD2L1, TNFSF13B, ARHGEF26, GNAS, ARPC3, CCNE2, NDUFA10, RHOA, RPA3, NFYC, TNFRSF1A, ATRIP, BAX, COX5B, UBB, YWHAE, THOP1, FPR2, ANGPT1, SLC8A1, CLTA, TOP3B, COL5A1, GJA1, RAB9B, ATP5MC2, AP2S1, REV1, MAP3K7, CCNA2, PDE3A, DOCK1, C1R, CDC20
Column: 41598_2017_19010_MOESM14_ESM.xlsx-LN2_vs_LN3-Unnamed_139
Caption: of each CoGE related to each 8 + 2 hallmarks. See also Supplementary Tables **7A**  Supplementary table 7A

Genes (66): NOG, SPRY4, GSK3B, HBEGF, TGFBR2, DUSP9, CALB1, CYBB, LDLR, CAB39L, PDGFA, PTPRR, PLCG2, CLOCK, ANGPTL4, PATJ, SLC9A1, BHLHE41, DUSP4, IRF1, FZD8, PDGFB, HMGCR, IL2RG, CTNND1, SFRP1, LPAR5, CDH1, DNM3, EGFR, MLKL, OXTR, ITGB7, ADRA1B, PFKFB2, SERPINB5, SPRED2, NR1D1, CARD11, TLR4, SCNN1A, HSD11B1, HSD17B7, IL23A, OLR1, MAP3K1, DUSP5, CCND1, FASN, WNT9A, SIPA1L3, PARD6B, CACNG4, SORBS1, VDR, TAB3, CACNG7, CDS1, PIK3R3, FAAH, PER2, PIK3C2A, MDM2, ITPR2, LAMA1, INPP5D
Column: 41598_2017_19010_MOESM14_ESM.xlsx-LN2_vs_LN3-Unnamed_141
Caption: of each CoGE related to each 8 + 2 hallmarks. See also Supplementary Tables **7A**  Supplementary table 7A

Genes (43): CAB39L, PARD6B, EGFR, GSK3B, DUSP4, ANGPTL4, TAB3, PFKFB2, CDS1, CYBB, DUSP5, FASN, PIK3C2A, MDM2, CARD11, CACNG4, PDGFA, SORBS1, CTNND1, CCND1, SFRP1, MAP3K1, INPP5D, DUSP9, TGFBR2, IRF1, PLCG2, MLKL, SIPA1L3, HBEGF, FZD8, OLR1, SLC9A1, TLR4, LPAR5, CDH1, PDGFB, CACNG7, PATJ, PIK3R3, ITPR2, PTPRR, WNT9A
Column: 41598_2017_19010_MOESM14_ESM.xlsx-LN2_vs_LN3-Unnamed_143
Caption: of each CoGE related to each 8 + 2 hallmarks. See also Supplementary Tables **7A**  Supplementary table 7A

Genes (40): NEDD4L, TNFRSF10A, ARHGDIB, FZD8, SLC9A1, CLDN1, MAP3K1, WNT9A, CLDN9, MDM2, PIK3C2A, ITPR2, RPA4, HSD11B1, EGFR, PLCG2, IDH1, CCND1, ITGB7, CDS1, PATJ, PIK3R3, MLKL, CARD11, TAB3, IRF1, PFKFB2, TLR4, CDH4, GSK3B, CDH1, INPP5D, ALCAM, CYBB, TGFBR2, MAOB, PARD6B, MAOA, OCLN, SERPINB5
Column: 41598_2017_19010_MOESM14_ESM.xlsx-LN2_vs_LN3-Unnamed_145
Caption: of each CoGE related to each 8 + 2 hallmarks. See also Supplementary Tables **7A**  Supplementary table 7A

Genes (27): PARD6B, CA13, CAB39L, LPAR5, GSK3B, SORBS1, CMPK2, PDGFB, PDGFA, TGFBR2, FZD8, CDH1, EGFR, MDM2, OLR1, CCND1, CTNND1, PATJ, ITPR2, ANGPTL4, PLCG2, WNT9A, RPA4, GFPT2, PIK3R3, HBEGF, SIPA1L3
Column: 41598_2017_19010_MOESM14_ESM.xlsx-LN2_vs_LN3-Unnamed_147
Caption: of each CoGE related to each 8 + 2 hallmarks. See also Supplementary Tables **7A**  Supplementary table 7A

Genes (45): VDR, PIK3R3, SLC39A4, TRPV6, CACNG7, FZD8, INPP5D, TLR4, AQP3, CYBB, PDGFA, CDH1, IL2RG, SPRED2, PDGFB, MLKL, NEDD4L, ADRA1B, SLC9A1, LAMA1, PLCG2, DTX4, WNT9A, CLDN1, EGFR, ITGB7, PFKFB2, CLDN9, IRF1, SCNN1A, CCND1, TAB3, OCLN, OXTR, GSK3B, SFRP1, ARHGDIB, DNM3, CACNG4, IL23A, SPRY4, ITPR2, FAAH, CDH4, ALCAM
Column: 41598_2017_19010_MOESM14_ESM.xlsx-LN2_vs_LN3-Unnamed_149
Caption: of each CoGE related to each 8 + 2 hallmarks. See also Supplementary Tables **7A**  Supplementary table 7A

Genes (86): PARD6B, EDAR, AQP3, SGPP2, TGFBR2, FZD8, CARD11, AMOTL1, CYBB, MDM2, TIMP3, FGD3, ABLIM1, ITPR2, HBEGF, VDR, LAMA1, F5, EPN3, OCLN, GSK3B, EHD4, TAB3, MLKL, TRPV6, CGN, NOG, ALCAM, TNFSF9, MYH14, IGF2, OXTR, DNM3, WNT9A, EZR, TNFRSF18, NEDD4L, ADRA1B, EPHA3, MAOA, CCND1, IRF1, NCF2, CA13, EGFR, SRP72, CDH4, RAB11FIP4, LDLR, GALNT1, IL2RG, ARHGDIB, MAP3K1, SLC1A3, PFKFB2, IL23A, ITGB7, LAPTM5, ANGPTL4, UNC5B, CTNND1, CDH1, CALB1, AP1S3, SPRED2, PDGFA, SLC9A1, OLR1, SFRP1, MAOB, PIK3R3, INPP5D, TNFRSF10A, PLCG2, PATJ, CLOCK, SPRY4, P2RY2, CLDN9, TLR4, PLXNA2, PDGFB, SORBS1, CLDN1, EPHB2, PTPRB
Column: 41598_2017_19010_MOESM14_ESM.xlsx-LN2_vs_LN3-Unnamed_151
Caption: of each CoGE related to each 8 + 2 hallmarks. See also Supplementary Tables **7A**  Supplementary table 7A

Genes (75): EGFR, LPIN1, MAP3K1, MAOB, HMGCR, PFKFB2, SQLE, TLR4, HBEGF, MSMO1, PTPRR, SLC9A1, MAOA, ITGB7, HSD17B7, FDFT1, PIK3C2A, HMGCS1, SLC52A3, LAMA1, SDR16C5, TGFBR2, PDGFB, CACNG7, DUOX2, HSD11B1, FASN, TRPV6, SGPP2, MVK, CCND1, CYBB, PDGFA, EZR, CA13, PCYT2, HS3ST1, MDM2, CHST2, SLCO1B3, IL2RG, DHCR24, DUSP4, DUSP9, IDH1, PIK3R3, GALNT1, PLCG2, AP1S3, OLR1, CACNG4, DUSP5, CAB39L, LDLR, CMPK2, ANGPTL4, WNT9A, GSK3B, ITPR2, IDI1, CHST11, ADRA1B, GFPT2, FZD8, LPAR5, ALPG, CDS1, SERPINB5, CYP51A1, INPP5D, OXTR, DHCR7, LSS, LAPTM5, SORBS1
Column: 41598_2017_19010_MOESM14_ESM.xlsx-LN2_vs_LN3-Unnamed_153
Caption: of each CoGE related to each 8 + 2 hallmarks. See also Supplementary Tables **7A**  Supplementary table 7A

Genes (55): LDLR, CLDN1, TLR4, ITPR2, WNT9A, TNFSF9, CDS1, EZR, LAMA1, TGFBR2, FZD8, PLCG2, PFKFB2, INPP5D, EGFR, SPRED2, F5, PIK3R3, GSK3B, TNFRSF18, SLC9A1, IRF1, NEDD4L, PDGFA, TNFRSF10A, ITGB7, CYBB, ALCAM, MAP3K1, EHD4, PIK3C2A, CDH4, SRP72, OCLN, CDH1, EDAR, MDM2, OLR1, CARD11, CCND1, PDGFB, TAB3, IL2RG, DNM3, TAPBP, SPRY4, CTNND1, RAB11FIP4, PARD6B, CLDN9, PATJ, NCF2, IL23A, MLKL, EPN3
Column: 41598_2017_19010_MOESM14_ESM.xlsx-LN2_vs_LN3-Unnamed_155
Caption: of each CoGE related to each 8 + 2 hallmarks. See also Supplementary Tables **7A**  Supplementary table 7A

Genes (24): ITGB7, LAMA1, FZD8, CEBPA, HSD11B1, KLF3, CCND1, PDGFB, TGFBR2, CDH1, SERPINB5, WNT9A, PLCG2, PDGFA, EGR3, EZR, EGFR, TIMP3, GSK3B, PER2, MDM2, BCR, PIK3R3, RUNX1
Column: 41598_2017_19010_MOESM14_ESM.xlsx-LN2_vs_LN3-Unnamed_157
Caption: of each CoGE related to each 8 + 2 hallmarks. See also Supplementary Tables **7A**  Supplementary table 7A

Genes (47): CDH1, RSAD2, IRF1, NCF2, TNFRSF10A, CXADR, DSC2, MYH14, PKP2, EGFR, PER2, LDLR, CCND1, PLCG2, MAOA, CLDN1, MDM2, CACNG4, RPA4, PDGFA, IL23A, TLR4, KRT18, IL2RG, FZD8, OCLN, MAOB, GSK3B, PDGFB, VDR, TGM2, CACNG7, TGFBR2, CLOCK, EGR3, DNM3, LAMA1, ITPR2, CEBPA, DSP, PIK3R3, MAP3K1, CLDN9, ITGB7, EZR, HBEGF, WNT9A
Column: 41598_2017_19010_MOESM14_ESM.xlsx-LN2_vs_LN3-Unnamed_159
Caption: of each CoGE related to each 8 + 2 hallmarks. See also Supplementary Tables **7A**  Supplementary table 7A

Genes (13): ID3, WNT10B, CXCL3, MAGI2, NPAS2, MAP3K12, COL3A1, NOS3, PLTP, HOMER2, IL13RA2, MMP7, IGFBP3
Column: 41598_2017_19010_MOESM14_ESM.xlsx-LN2_vs_LN3-Unnamed_161
Caption: of each CoGE related to each 8 + 2 hallmarks. See also Supplementary Tables **7A**  Supplementary table 7A

Genes (8): WNT10B, CXCL3, MMP7, NOS3, MAGI2, HOMER2, PLTP, MAP3K12
Column: 41598_2017_19010_MOESM14_ESM.xlsx-LN2_vs_LN3-Unnamed_163
Caption: of each CoGE related to each 8 + 2 hallmarks. See also Supplementary Tables **7A**  Supplementary table 7A

Genes (8): ENPP1, NOS3, WNT10B, MAGI2, IGFBP3, HLA-DMA, HOMER2, CXCL3
Column: 41598_2017_19010_MOESM14_ESM.xlsx-LN2_vs_LN3-Unnamed_165
Caption: of each CoGE related to each 8 + 2 hallmarks. See also Supplementary Tables **7A**  Supplementary table 7A

Genes (9): ENPP1, NME4, NPR2, MAGI2, CA9, PLTP, NOS3, WNT10B, HOMER2
Column: 41598_2017_19010_MOESM14_ESM.xlsx-LN2_vs_LN3-Unnamed_167
Caption: of each CoGE related to each 8 + 2 hallmarks. See also Supplementary Tables **7A**  Supplementary table 7A

Genes (13): IL13RA2, NPR2, RAMP2, CXCL3, NOS3, WNT10B, MAGI2, CAMK1, COL3A1, MMP7, HLA-DMA, RGS2, MME
Column: 41598_2017_19010_MOESM14_ESM.xlsx-LN2_vs_LN3-Unnamed_169
Caption: of each CoGE related to each 8 + 2 hallmarks. See also Supplementary Tables **7A**  Supplementary table 7A

Genes (20): NPR2, PLTP, HAGHL, C2, COL3A1, CTSF, RAMP2, NOS3, RGS2, WNT10B, MAGI2, CXCL3, ID3, IL13RA2, MMP7, MME, SEC31B, HOMER2, HLA-DMA, CA9
Column: 41598_2017_19010_MOESM14_ESM.xlsx-LN2_vs_LN3-Unnamed_171
Caption: of each CoGE related to each 8 + 2 hallmarks. See also Supplementary Tables **7A**  Supplementary table 7A

Genes (13): COL3A1, CA9, HAGHL, IGFBP3, NPR2, NME4, WNT10B, MAP3K12, PLTP, RGS2, ENPP1, NOS3, CTSF
Column: 41598_2017_19010_MOESM14_ESM.xlsx-LN2_vs_LN3-Unnamed_173
Caption: of each CoGE related to each 8 + 2 hallmarks. See also Supplementary Tables **7A**  Supplementary table 7A

Genes (9): IL13RA2, C2, MME, WNT10B, MAGI2, CXCL3, NOS3, COL3A1, HLA-DMA
Column: 41598_2017_19010_MOESM14_ESM.xlsx-LN2_vs_LN3-Unnamed_175
Caption: of each CoGE related to each 8 + 2 hallmarks. See also Supplementary Tables **7A**  Supplementary table 7A

Genes (9): APBB1, WNT10B, TERT, HLA-DMA, C2, MME, CXCL3, CLK1, COL3A1
Column: 41598_2017_19010_MOESM14_ESM.xlsx-LN2_vs_LN3-Unnamed_179
Caption: of each CoGE related to each 8 + 2 hallmarks. See also Supplementary Tables **7A**  Supplementary table 7A

Genes (161): PGK1, MYLK, ELAVL1, SYNJ2, TAF2, SIRT1, E2F3, S1PR1, STAG1, PTPN11, HTR7, CACYBP, PRLR, KITLG, RAPGEF2, RASAL2, TAF9B, PDK1, TLN2, MAP3K2, PI4KA, FBXL3, ATP1B1, SNAI2, INHBB, GTF2F1, ETS1, BCL2L11, IL6ST, PTEN, SPHK1, TCF7L2, RB1, ATP6V0A2, CYP1B1, SIAH1, BMAL1, ROCK2, RCHY1, SIPA1L2, GLI3, GTF2I, CREBBP, BPNT2, CCNG1, PHLPP1, PPARG, FZD1, RAB8A, BRAP, PRICKLE1, ORC5, PLK4, CAMK4, STAM, IL1R2, ESPL1, PPP1CA, RELA, ACTB, ADRA1D, JAK1, INPP5K, ACSL1, MCM4, CDC6, PFKFB3, TAB2, SETD7, NRG1, BCL3, TP53BP2, PCNA, ITGAV, PER1, NTF3, GNAO1, TFRC, EFNA5, PHLPP2, TNNC2, PPP1CC, IMPA2, PPP3R1, BNIP3, ALDOA, SMC1A, CXCL12, SLC18A2, MEF2C, TIRAP, CLTC, ATP2B1, CRY1, MAPK7, PLAAT3, MCM7, STIM2, CCN2, FZD7, BRCA1, ARRB1, FOSL1, MCM3, TBK1, ZFYVE16, TRAF1, TP53I3, MAD1L1, FLNA, CDC27, E2F2, BDNF, GYS1, VEGFC, SDC4, CPT1A, ORC1, TBL1X, COL1A2, PTGER3, IFNAR1, SMAD7, TAF5L, NCK2, BMPR1A, MAPK1, EGLN1, BAMBI, ATP6V0D1, COL1A1, MCM6, CUL2, RAPGEF1, KSR1, YWHAB, ATP6V1H, RGL1, MCM2, PRICKLE2, PI4KB, RBL1, IL7R, FGFR1, RRM2, STX2, CNTF, PDGFRB, RPTOR, GAPDH, ANAPC2, SMC3, PDGFC, MCM5, NSF, PPP2R3A, PIP5K1A, VANGL1, MET, HK1, PARP1
Column: 41598_2017_19010_MOESM14_ESM.xlsx-LN2_vs_LN3-Unnamed_181
Caption: of each CoGE related to each 8 + 2 hallmarks. See also Supplementary Tables **7A**  Supplementary table 7A

Genes (114): MAPK7, TBL1X, RBL1, TFRC, ACSL1, SETD7, CREBBP, TRAF1, TCF7L2, MAP3K2, PPP1CC, PRICKLE2, TAB2, MCM3, IL7R, PARP1, SYNJ2, ROCK2, BDNF, SIRT1, BMPR1A, PPARG, GNAO1, PLAAT3, PI4KB, NTF3, GAPDH, PPP3R1, PRLR, SMC1A, ALDOA, BRAP, EFNA5, MCM7, FZD7, RASAL2, TLN2, KSR1, SMC3, RPTOR, PCNA, BCL2L11, ACTB, STAG1, FGFR1, CUL2, PTEN, ORC1, RAPGEF1, MCM4, PLK4, SPHK1, IMPA2, CACYBP, PIP5K1A, RAPGEF2, ESPL1, PDGFRB, YWHAB, CDC6, PTPN11, BNIP3, PFKFB3, ORC5, MCM2, ARRB1, GYS1, BPNT2, VEGFC, ETS1, MET, FZD1, VANGL1, BAMBI, BCL3, RGL1, MAPK1, PPP1CA, MAD1L1, NCK2, S1PR1, PDGFC, PDK1, MEF2C, EGLN1, SIAH1, RB1, SNAI2, MCM6, SIPA1L2, CPT1A, TP53BP2, ANAPC2, NRG1, PI4KA, RELA, MCM5, INPP5K, SMAD7, CXCL12, TBK1, CCN2, PRICKLE1, FOSL1, E2F3, PGK1, HTR7, TIRAP, FLNA, HK1, IL1R2, KITLG, CDC27, E2F2
Column: 41598_2017_19010_MOESM14_ESM.xlsx-LN2_vs_LN3-Unnamed_183
Caption: of each CoGE related to each 8 + 2 hallmarks. See also Supplementary Tables **7A**  Supplementary table 7A

Genes (188): ETF1, ACTB, NEDD4, PGD, RFC1, LIG1, PRPF31, RFC5, FZD1, SIRT1, INPP5K, PRLR, ARRB1, PTEN, ALYREF, G6PD, CAMK4, WDR33, GAPDH, WBP11, CDC5L, SELPLG, DDX23, SF3B1, TRA2A, HMGB1, CUL3, PTPN11, SF3B2, ORC5, MCM2, JAM3, NCK2, L1CAM, SRSF1, HNRNPM, GPX3, BCL3, PRPF3, TPMT, RBMX, ITGAV, MAVS, POLE3, CPSF7, MSI2, PCBP1, HK1, CADM1, UBE2O, SDC4, ANAPC2, SDC2, ERBIN, HNRNPA1L2, PCNA, ROCK2, BMPR1A, RCHY1, RHOBTB2, NBN, NAT1, DHX8, PLK4, DDX5, CARD6, ORC1, CDC27, NTF3, APEX2, SETD7, TP53I3, E2F2, CPSF6, MCM7, IRAK3, SRSF6, ABCC9, CCN2, TAB2, MCM3, RAPGEF1, PDK1, PFKFB3, ESPL1, FZD7, IMPA2, UNG, RBL1, PARP1, BPNT2, MSH6, YWHAB, POLR3H, HNRNPK, MCM4, CREBBP, MSH2, PABPC4, NUDT21, TP53BP2, RFC2, CDA, PLRG1, RB1, EGLN1, PIP5K1A, SMAD7, BNIP3, PRPF6, MAPK1, TCERG1, PGK1, TRA2B, GSPT1, ABCB10, SART1, BDNF, SF3B3, UPF3A, NXT2, POLE, TBK1, SRSF2, SRSF3, BCL2L11, MAD1L1, DDX42, VEGFC, MCM6, RELA, PPP2R3A, ALDOA, E2F3, UBE3C, KEAP1, TFRC, GSR, PRDM4, CDH2, PPP1CC, EFTUD2, SNRNP200, SYNJ2, CASC3, STAG1, SMC1A, DDX46, HNRNPU, PI4KB, CCNG1, SF3B4, TIRAP, CXCL12, FEN1, MSH3, SMC3, PRPF8, HERC3, ARHGDIA, CUL2, SNAI2, IL7R, ABCC4, POLA1, POLR3B, KIDINS220, POLR3C, WWP2, MCM5, PABPC4L, PI4KA, S1PR1, CSTF1, TRIP12, TRAF1, CYP1B1, CUL4B, RRM2, BRCA1, TCF7L2, SIAH1, RRM1, MAPK7, PPP3R1, GCLM, PPP1CA, CDC6
Column: 41598_2017_19010_MOESM14_ESM.xlsx-LN2_vs_LN3-Unnamed_185
Caption: of each CoGE related to each 8 + 2 hallmarks. See also Supplementary Tables **7A**  Supplementary table 7A

Genes (104): PPP1CC, TCF7L2, PCNA, ATIC, POLE, GNAO1, FEN1, PLK4, SIRT1, STAG1, UAP1L1, MAPK1, DCLRE1C, YWHAB, TLN2, PLAAT3, ACTB, IL7R, MET, HTR7, ACSL1, RAPGEF1, PGM1, MCM5, PTPN11, EFNA5, BMPR1A, ALDOA, G6PD, CDA, MCM3, RFC5, S1PR1, POLR1F, RB1, MCM4, UGDH, POLR3C, ORC1, SPHK1, PPP1CA, MCM6, POLR3H, CPT1A, RRM1, ETS1, HK1, CDC27, RFC1, POLA1, VEGFC, PDGFC, PTEN, PDGFRB, RELA, SIPA1L2, RASAL2, RGL1, CDC6, MAD1L1, PGD, CUL4B, LIG1, ESPL1, NCK2, TBK1, TP53BP2, RPTOR, FGFR1, PPARG, SNAI2, KITLG, SMC3, POLE3, MCM2, GPI, E2F3, RBL1, TXNRD1, FZD7, SMC1A, PKM, NT5C2, CCN2, FZD1, SETD7, ORC5, RRM2, CREBBP, MCM7, PPP3R1, BNIP3, RAPGEF2, SMAD7, ANAPC2, POLR3B, KSR1, GMPPB, RFC2, XRCC5, E2F2, BRAP, BCL2L11, NRG1
Column: 41598_2017_19010_MOESM14_ESM.xlsx-LN2_vs_LN3-Unnamed_187
Caption: of each CoGE related to each 8 + 2 hallmarks. See also Supplementary Tables **7A**  Supplementary table 7A

Genes (94): COL1A2, ALDOA, TCF7L2, CUL2, FZD7, PPP1CC, BRAP, STAM, ARHGEF12, MYLK, PDGFRB, ARHGEF11, KSR1, HTR7, ATP6V1H, RGL1, PRICKLE1, PRICKLE2, ROCK2, HK1, JAK1, CADM1, SPHK1, SIAH1, IL7R, EFNA5, L1CAM, ATP6V0D1, TBK1, FOSL1, FGFR1, DYNC1LI1, PPP1CA, PDK1, SLC18A2, PPP2R3A, TBL1X, ATP2B1, VANGL1, BCL3, TPM3, SDC2, CACYBP, KAT2B, CLTC, ARHGDIA, MAPK7, FZD1, CNTF, CREBBP, JAM3, ATP6V0A2, CDH2, COL1A1, CAMK4, IL6ST, GAPDH, PDGFC, NCOR2, TAB2, ACTB, STX2, TFRC, RASAL2, CXCL12, ITGAV, MET, FECH, ADRA1D, PTPN11, MEF2C, RELA, PLAAT3, VEGFC, PGK1, PFKFB3, ATP1B1, PPP3R1, SDC4, PRLR, BAMBI, DCTN4, SELPLG, NSF, MAPK1, TRAF1, IFNAR1, EGLN1, ARRB1, KITLG, SLC9A6, GNAO1, GLI3, ETS1
Column: 41598_2017_19010_MOESM14_ESM.xlsx-LN2_vs_LN3-Unnamed_189
Caption: of each CoGE related to each 8 + 2 hallmarks. See also Supplementary Tables **7A**  Supplementary table 7A

Genes (300): SIAH1, POM121, PKM, ZFYVE16, TRA2B, PPARG, AKR1B1, FZD1, AP1B1, ROCK2, DCTN4, EPB41L2, HNRNPU, PLAAT3, PTEN, NRP1, CDH2, PDGFRB, KAT2B, FLNA, ELAC2, SMAD7, MAPK1, EIF3F, CACYBP, AGPS, PPP2R3A, VANGL1, HK1, B3GLCT, DDX23, DDX5, NTF3, PRPF8, MRPS18C, MRPS2, TIRAP, ADRA1D, TAB2, PSMD1, CTTN, RPP14, CLTC, IL17RA, STT3A, SF3B3, DDX42, SEC31A, PARP1, PPP1CC, PLEKHO2, MED1, HSPA9, BRCA1, PTGER4, RELA, TCERG1, PRPF6, PSMB2, NR3C1, EEF1A2, PLRG1, PTGER3, TENT4B, GBA1, SLC1A1, CNOT9, ATP6V0D1, CHRNA5, EFNB2, TBL1X, POLR3B, NDC1, CUL2, MAVS, VCP, ATP1B1, BDNF, SEMA5A, FOSL1, SELPLG, SEH1L, PDGFC, SIN3A, SLC16A2, SEC61G, EIF2B1, PFKFB3, SF3B4, TFPI, XRN2, SRSF2, PABPC4L, VEGFC, STX2, NUP50, AGAP1, MED13L, DNAJC3, IL1R2, TRAK2, PCBP1, SMPD4, ANAPC2, UBE2O, ERBIN, NUP54, SDC4, ARRB1, ETS1, CDC5L, PSMD2, EFNA5, EIF3CL, MEF2C, GALNT10, CASC3, TGS1, TFRC, TRIP12, RAPGEF1, ENAH, SRSF6, ITGAV, PIGB, POM121C, CNTF, MYLK, RHOBTB2, POLR1F, EIF4G1, EGLN1, JAM3, RCHY1, PHAX, GGA2, EIF3B, FZD7, SF3B2, ROBO1, GNAO1, SLC4A2, CADM1, RBL1, DDX20, PLAA, ARHGEF11, BMAL1, EEF1A1, MET, ATP6V1H, SEC61A1, MAP3K2, CXCL12, DNAJB12, TRAF1, POLR3H, HTR7, ALYREF, KITLG, NSF, MYH9, DDX46, ATP2B1, PSMD6, MARCKS, IFNAR1, TNFRSF9, ARHGAP35, BAMBI, SF3B1, ACSL1, RPL27A, HNRNPA1L2, SMN2, PRPF31, KIDINS220, CARD6, KIF5C, TLN2, SAR1A, CPT1A, TRPA1, EFTUD2, GAPDH, SPHK1, UPF3A, MAN1A2, PARVA, BAG1, SDC2, LPCAT2, IRAK3, IL17RB, ATP6V0A2, DPYSL2, PSMD11, PIGW, PGK1, PSMC5, B3GALNT1, L1CAM, SLC18A2, WWP2, WBP11, EIF3I, EXOC3, RPL6, SRSF1, DDX3X, DHX8, NCOA1, KPNB1, CD70, POLR3C, IL7R, ASAP1, COL1A1, UFD1, AMPH, ALG1, SKIC2, PTPN11, RBMX, UBE3C, CUL3, SNRNP200, MCOLN1, HERC3, HARS1, NXT2, FGFR1, ZYX, YKT6, BCL3, INHBB, TRA2A, PRICKLE2, PRICKLE1, PRDM4, IL6ST, MRPL1, SMAP2, NEDD4, PRPF3, ACTB, DARS1, GTF2I, SEMA3C, AZI2, NCK2, SEMA3D, PDK1, RPS27A, STAM, MYH10, NUP153, BMPR1A, MYH15, S1PR1, TNFRSF19, MUC7, NPLOC4, MFSD8, COL1A2, CAMK4, CREBBP, PSMC4, SRSF3, HNRNPK, ARHGEF12, KEAP1, ARHGDIA, EIF3J, HNRNPM, MAD1L1, DYNC1LI1, PRLR, MRPL20, ALDOA, PPP3R1, SNAI2, SSR1, CUL4B, SPTAN1, RAN, STIM2, CDC27, PABPC4, MAPK7, NUP98, TCF7L2, JAK1, TBK1, TBC1D4, SART1, PIP5K1A, TNNC2, PPP1CA, HPSE
Column: 41598_2017_19010_MOESM14_ESM.xlsx-LN2_vs_LN3-Unnamed_191
Caption: of each CoGE related to each 8 + 2 hallmarks. See also Supplementary Tables **7A**  Supplementary table 7A

Genes (221): STT3A, SEPHS1, PSMD6, POLR3C, TBC1D4, POLR3B, CHST3, ECHDC1, COL1A2, BCAT1, SPHK1, STIM2, ALPP, CS, UGDH, AGPS, CHSY1, GBE1, POLE, AKR1B1, RAPGEF1, NTF3, BDNF, CTH, MCOLN1, RRM2, SMPD4, SYNJ2, GAPDH, GYS1, COL1A1, ABCC4, IFNAR1, SUV39H1, G6PD, RGL1, PSMD2, MED13L, PSMC5, ATP6V0A2, TAF9B, PNMT, XYLT1, SOAT1, MITF, GALNT10, CUL2, HTR7, PDK1, ACSL1, PHLPP1, PI4KB, ADI1, CYP1B1, SLC1A1, GCLM, GBA1, UST, PTEN, CLTC, FGFR1, MOCS3, ALDOA, TRAK2, TP53I3, COX11, MEF2C, TCF7L2, POLE3, CDA, EFNA5, PPP3R1, CPT1A, SIAH1, EGLN1, ACTB, ALG1, TAF2, MAP3K2, GSR, NT5C2, MRPL20, TFRC, TXNRD1, ATP6V1H, PHLPP2, KSR1, PPP1CC, INPP5K, POLR3H, NQO1, IL1R2, ATP1B1, SETD1A, PIP5K1A, KITLG, ATIC, AP1B1, PRLR, BRCA1, RRM1, SUV39H2, DNMT1, PPP1CA, TBK1, YWHAB, RAPGEF2, ETS1, DOT1L, ROCK2, SLC16A2, GGA2, IL7R, PSMC4, RASAL2, STX2, MRPS2, CREBBP, NRG1, PKM, CHPF2, SETD7, PTPN11, KAT2B, YKT6, DHFR, TNNC2, VEGFC, SIN3A, PTS, RELA, GPX3, FLNA, HK1, TAF5L, PYCR3, SUOX, HPSE, SETD2, PGM1, MTR, PDHX, NAT1, LPIN2, RAB8A, SHMT1, GPI, ITGAV, SLC4A2, MED1, RPL27A, PDGFC, BRAP, ELAVL1, PDGFRB, MYLK, PTGER3, ZMPSTE24, TAB2, SETD1B, UAP1L1, HS2ST1, GGCX, RPL6, RPS27A, MET, ADRA1D, PIGB, BPNT2, PGD, PFKFB3, GLYCTK, LPCAT2, NCOA1, ATP6V0D1, FZD7, RCHY1, POLA1, PLAAT3, GMPPB, PSMD11, SIRT1, PI4KA, ARRB1, IMPA2, REV3L, ALDH5A1, FECH, NCK2, CAMK4, FZD1, MAN1A2, RPTOR, PTDSS1, MUC7, PSMD1, ATP2B1, PSMB2, B3GLCT, PPP2R3A, PIGW, B3GALNT1, CCNG1, MAT2A, GNAO1, PGK1, MAPK1, JAK1, NNT, SEPHS2, GTF2I, IDI2, MAPK7, MFSD8, POLR1F, BCL2L11, PPARG, MRPS18C, MRPL1, GTF2F1, SLC19A1
Column: 41598_2017_19010_MOESM14_ESM.xlsx-LN2_vs_LN3-Unnamed_193
Caption: of each CoGE related to each 8 + 2 hallmarks. See also Supplementary Tables **7A**  Supplementary table 7A

Paper: PMC5792437 (part 60 of 66)
